Paper: PMC9673045
Gene lists read by software from the paper's tables and supplementary files (Rummagene). Names were converted to human gene symbols, whatever the organism studied; row order is not kept.

Column: fphar-13-989169.nxml--Gene; DataSheet1.docx-1-Table_2_Primers_and_probes_with_designated_exon_boundaries
Caption: PCR System (Applied Biosystems, Breda, the Netherlands) with the relevant predeveloped primers listed in **table 2**  Primers and probes with designated exon boundaries18SCDKN2ACDKN1AP53IL-6CXCL8DCNACTA2COL1A1FN1FBLN1FBLN1CLOXTGF-β1CTGF
Genes (12): FBLN1, LOX, IL6, CXCL8, ACTA2, TP53, CDKN2A, FN1, CDKN1A, CCN2, COL1A1, DCN
